Paper: PMC8097676
Source: Rummagene, which extracts columns of genes from supplementary tables. Genes are given as human symbols even where the study used another organism, and not in the table's order.

Column: 13273_2021_Article_139.nxml--Name
Caption: 24 of the Enforcement Regulations of the OSHAct and CTD data was performed. Table **3**  Results of verification of occupational disease-specific biomarkersAHRBCL2PARP1TNFAKT1CASP8IFNGSOD2CXCL8NFKBIACATGSTP1
Genes (12): CXCL8, SOD2, TNF, AKT1, BCL2, NFKBIA, CASP8, PARP1, AHR, GSTP1, IFNG, CAT
